Paper: PMC3597719
Gene lists read by software from the paper's tables and supplementary files (Rummagene). Names were converted to human gene symbols, whatever the organism studied; row order is not kept.

Column: pone.0057514.pdf-1-Abbreviation
Genes (49): ACTG1, ADGRE2, ADH1B, AHSG, ALDH1L1, ALDH7A1, ALDOB, AMBP, APEH, APOA2, APOH, AZGP1, BCKDHA, BDH1, C1QA, C4A, CCS, CD14, CES1, COL18A1, CTSB, CUTA, ECHDC1, EEF1A1, ENTPD5, FAH, FH, GPX2, HP, HPN, HPX, LSR, MAOB, MPND, MT2A, MTERF4, MTHFD1, PARP12, PCK2, PKD1, PLG, PSAP, RBP4, RELN, SAT1, SELENOP, SIVA1, SUGCT, TF
